Paper: PMC11292168
Gene lists read by software from the paper's tables and supplementary files (Rummagene). Names were converted to human gene symbols, whatever the organism studied; row order is not kept.

Column: etm-28-04-12661.nxml-Table_I-Gene_symbol
Genes (13): DNAJB6, FN1, SLC71A1, ANKRD36, UBAP2, POLE2, BRAP, HERC2, RNF38, FURIN, PHLDB2, TPTE2, SLC38A2

Column: etm-28-04-12661.nxml-Table_II-Gene_symbol
Genes (22): UBAP2, B3GALNT2, POLE2, OPHN1, PHLDB2, HIPK3, RANGAP1, VRK1, AK2, FN1, TNRC18, PAPPA, FAM193B, PPP4R3A, BRAP, RIMS2, TNC, PAPPA2, ANKRD36, HERC2, DNAJB6, FAM53B

Column: etm-28-04-12661.nxml-Table_II-Target
Genes (16): HTRA1, IL1RAP, PBX3, HOXA7, ATF2, SLCO2A1, XIAP, THBS2, FOXM1, ABL1, EDNRB, IL16, LHX6, KCMF1, RYBP, TFPI2
